Paper: PMC8138025
Source: Rummagene, which extracts columns of genes from supplementary tables. Genes are given as human symbols even where the study used another organism, and not in the table's order.

Column: 41467_2021_23242_MOESM1_ESM.pdf-4-sample
Caption: feathered Langshan chickens and transfected them with Oct4/Sox2/Nanog/Lin28A (OSNL) (Fig. 1a and Supplementary Fig. **1A, B**)  Supplementary Information
Genes (19): RPS20 RPS24 RPS26 HTR1E RPS25 RPS28 RPS16 RPS19 RPS15 RPS27 RPS13 RPS29 PSMD1 RPS23 RPS5 RPS21 RPS18 FAU RPS17
